Paper: PMC7063821 (part 3 of 4)
Source: Rummagene, which extracts columns of genes from supplementary tables. Genes are given as human symbols even where the study used another organism, and not in the table's order.

Column: 13059_2020_1960_MOESM6_ESM.xlsx-UnmatchedvsControl_Discovery-Additional_file_6_Genes_with_epigenetic_alterations_at_regulatory_elements_involved_in_hemispheric_asymmetry
Caption: we used an in silico cis-regulatory element prediction tool [49]. In total, we found 30**6**  Genes with epigenetic alterations at regulatory elements involved in hemispheric asymmetry
Genes (2494): CD3G, PLXNA3, NPS, ADAMTS17, FOXO3, CHRNB3, BMPR1B, ADAP1, SPOCK2, DPYSL5, PSMC5, CYB5R2, BFSP1, CADM1, DNAJC27, ENKUR, FGFR2, PCYT2, CD44, LSAMP, CORO2B, STUM, PDE10A, AGO2, TSC22D4, KCNT1, KY, MYO9B, WDR11, MAPK8IP3, EVL, TSHZ3, DTNBP1, ACTL10, HHLA1, ZNF407, CCR6, ERC2, LIN28B, SV2B, SDIM1, CKAP5, AMPD3, SOX9, ENTREP1, RNASEH2B, TRAIP, PRKACB, LRRC8D, VAV2, PLEKHM3, CAMK2D, BMP1, CRAT, GSC, TFF3, VMAC, ERLIN2, TBX19, HTR3A, HIVEP3, RAB6B, KIF21B, OTOS, GPR107, SLC29A3, SLC22A16, IGFBP7, DERL1, CACNG4, IER2, ARL2BP, CBY1, ARHGAP1, MPL, CACNA1A, ATP1B1, CLSPN, MSH6, DIO3, ZBTB16, OR2K2, DOCK5, BAZ2B, DRC5, SLC4A5, PHOX2B, PIP5K1C, XPOT, LRP6, BLM, TANC1, ALKAL1, TAPT1, CA2, CDK18, MAN1B1, TRAPPC9, HDLBP, IKZF1, NRG3, HAGHL, PDIA2, ASB6, HOXC10, SOHLH1, FAM20C, LBR, SAP25, SMIM21, ASIC4, UHRF2, FAM53B, PM20D1, SYNJ2, DCC, ANKS6, PSMB1, CHRD, VAMP3, KCNQ3, ANP32A, CMTM4, PSME3IP1, IFIT3, ADGRB1, THAP4, CCNH, PFAS, PLAT, CDH20, IRX1, KLHL24, MAMLD1, ZNFX1, HDDC2, KCNJ2, FAM81A, MOK, NOS1AP, SLC35D4, SLC12A5, CPXM2, SMIM20, TMEM132B, CLTA, TRAPPC12, TIFAB, HRH1, SIRT7, CD99L2, MAT2A, TTLL7, NPAS3, MKI67, HS1BP3, SYT16, FOXC1, ITGA8, TRA2B, SRSF4, PHF7, AARS2, DAP, USP54, PHGDH, ADCY3, COL4A3, HOXD1, PROKR2, DPP7, SSR3, CLSTN2, RAPGEF4, MED13L, RAB27B, ENOX2, SARDH, IFI27, NTSR2, CES5A, SH2B2, ZBTB18, SHISA7, GNG7, HS6ST1, CLVS1, KCTD15, PTPRJ, GML, RALGPS1, ODC1, SLC16A6, TTYH2, ZFAND3, TAGAP, VWA5A, SFTPC, NT5DC2, NUDCD3, TM6SF2, NRXN1, CDK5RAP3, NINJ2, DCD, XXYLT1, ENGASE, TAGLN3, CRTC1, KCNE1, LHPP, DPP6, GFRA2, DPP9, IL12B, PRMT8, TMC6, RPL30, IFT81, GPR101, RAB33A, MANF, TMED2, KIAA0319L, KDM1A, CNR1, IAH1, GLTPD2, CCNK, CREB3L3, CDK19, GCNT1, CCDC39, P2RX4, PLN, THAP11, HECW1, FGF17, BDKRB2, SIPA1L1, F2, EIF2S2, SEC11C, ABCA13, STUB1, ERLN, OAT, NDEL1, CPSF6, UNC5C, SLC1A2, HES3, MPPED1, MYH10, MGMT, TMEM31, LRRC9, PINK1, GPER1, CIT, SLC39A14, STXBP5, DNAJC6, FYCO1, BUD13, ANXA2, SLC39A11, STC2, ADGB, MYBPHL, IGF2BP1, IPCEF1, SMIM29, GLTP, SLC25A33, AFAP1L1, ERBIN, CCM2, GALNT16, CAMK2N1, ENOX1, LAGE3, ARHGEF7, CHGA, OGFOD3, TOMM5, TRIM29, PSD3, LBP, CSTPP1, NUTF2, HAPLN2, SUGP1, METTL24, VWA5B1, GALNT7, IKBKB, TMEM63A, SRR, NFIB, PTMA, ANKRD44, PTPRT, BRMS1L, NCOA5, ACYP2, PRKCSH, DYSF, CELF4, LRIT2, ACBD7, ZBTB47, MYL5, MGRN1, ATP6V1C1, TMEM235, ADI1, PHYHIPL, DNER, TCF12, FUT8, ST6GALNAC5, ZNF326, ZNF703, GNRH1, TANC2, NCKAP5, SPACA1, ARL5A, CCDC28B, TTC1, TECTA, SP7, NXPE2, BCL11A, INPP5A, EXOSC10, TBX5, THUMPD3, DMBT1, MOCS1, GRID1, CHRNE, DUSP1, UQCRFS1, ANTKMT, KLF6, LRRTM3, MCPH1, CD300A, BRD7, LSM7, PRKDC, UBE4A, SNX30, NOL11, DPF3, DOCK4, BOD1, SLC6A17, TNRC6C, ADCY1, NTRK3, SOX8, ZSCAN30, SLC25A32, SEC16B, SETD7, NAGPA, CABYR, CDC42BPA, GCG, MTHFD2, DDX17, NR2F1, C8orf48, WSB2, REX1BD, IRF2BP2, PFKL, RPS6KA2, PRKAR1B, LRRC4, ZNF778, LCOR, TNFRSF19, APP, TMED10, ANXA13, PTGR3, GPIHBP1, CTC1, CEP295NL, DPEP1, IPO9, AOAH, PKNOX2, TMEM183A, COMP, ENAH, VIPR1, CYP8B1, CCT4, AMER2, CDC20, ATP5ME, TUBB6, TAF1C, STRA8, APBB2, SMAD9, TWIST2, TEX29, NFKBIE, RAF1, SLC5A6, NDRG1, WASF3, EIF2B4, CAMK2B, RCC1, PROX1, NMUR1, L3MBTL4, DNAJA2, EML4, DKK3, SLC22A23, RALB, OGFRL1, ZNF24, C8orf82, PNPLA1, TIPRL, ITPKB, NUDT1, CELSR2, NCS1, TM2D1, RFX1, SHISA6, TSSK3, C8orf44-SGK3, KCNF1, HSD17B12, BTBD17, MOB2, KDM3B, SNX17, TMEM200C, IGFBP5, SCML4, CHRAC1, MAT2B, TBL1XR1, CALCOCO1, SPATS1, PDIA6, KCTD4, APCDD1, BNIP3L, ZNF622, SLCO3A1, NUP210, POPDC1, DMAP1, LACRT, NIPBL, SPACA9, TRAPPC10, CXCL14, SYNPR, VAC14, MYT1L, FMOD, EMX2, TET3, NT5C2, AMIGO1, PLPPR5, TACC2, CHMP6, NME7, SYNPO2L, DNM3, FEM1B, CSMD2, PROM1, NLRP1, CTNNBL1, ST8SIA3, SIL1, TMC3, SLC6A11, P2RY14, TRPM3, RADIL, ZNF34, TNFAIP2, RNASE3, SEMA4D, LDB3, KLF14, ARMC1, PIK3R1, MFAP3L, ASPNAT, GRAMD2A, LY6D, DIABLO, FAM227A, HHATL, CRTAC1, MGAT5, ADGRL2, PTP4A2, DNAJC15, CEP41, L3MBTL2, DCLK1, DMTN, LDHAL6B, UBE2S, PRKCQ, CRACR2A, LAMB3, GPAM, SUN2, GYPC, MRAP, CBR4, TSR3, AFDN, RREB1, BAIAP3, WDR20, HAPLN4, TBXT, SRRM1, AEBP1, DHX40, HERPUD2, PSMD7, IFIT1B, EEF1AKMT1, INSRR, PTTG2, KLHL40, RGS12, RSPO2, PCNT, VSTM2L, JARID2, IRX3, PDHX, SGCG, FZD5, HIC1, FAM187B, TBXAS1, ITPRIP, FGFR1, NRN1L, NTPCR, PPP4R1, CCK, CACNA2D4, JAG2, CHRNA4, VAPA, TCP11, SPDEF, WDR43, ACAN, ST8SIA2, SLC15A1, MAML2, MKRN2, EYA2, VPS33A, PTGDS, FOXQ1, NINJ1, EIF4G1, CAMKV, NNMT, CELF2, RPLP1, RBFOX1, RAPGEF6, PTPRF, STX2, MRM2, ZNF784, DPM2, ZDHHC7, ATF4, TMEM132C, PYCR2, MRAS, FBXO15, RNGTT, SESN2, SLC35F1, GPR12, UTP18, GREB1, NMUR2, CLSTN1, NKAIN2, STT3A, LRCH3, RNF207, LRRC26, KLHL38, PCBP2, SFSWAP, KLF12, BRINP2, URI1, WLS, PLCG2, EQTN, BLID, LRRC27, PCNX2, CACNG1, IL17D, OLFML2B, DPYSL2, SMUG1, SLC35B2, COMMD10, KLF11, RECQL5, UBLCP1, LGI1, CACNA1C, MC1R, NPTX2, PTPRN2, MTMR14, TACC1, RAB33B, PACSIN1, PSMB6, B3GAT2, TMEM59L, LDLRAD3, RPL35A, BRD4, PRKCA, KCNMB2, NKX2-2, UFL1, LEFTY1, GPR160, WDR5, ZFYVE21, ZNF536, PPFIBP2, PLEKHH1, ATP5MC2, SOD3, PSRC1, SETX, ERCC4, MXD4, KDR, NETO1, YEATS2, INSM1, E2F8, CCDC148, PCARE, MECR, USE1, GALNT2, NECAB3, CDH23, HTR2B, SRPRB, PCMTD1, PRKAB1, NPM2, SYNE3, CPEB4, LMTK1, OSBPL1A, CERS1, KIF5B, RILPL1, PEAK3, ZHX3, FAM120B, STMN1, S1PR3, CPM, TINAG, KCND3, ITPK1, SEC22A, RAB3C, HMGCS2, POLR1A, ZFYVE28, ZNF608, GATA3, PTPA, EMC2, SRGAP3, POMGNT2, WBP2, TRAFD1, BTG2, HIF1A, SNTA1, THBS2, VASN, KCNK9, TRPC5, MGAT5B, FOXP4, CIITA, ZDHHC14, HINT1, COPE, KHK, ST18, TMEM181, TMEM242, SDK2, ZMYND11, CNTN2, SERPINE3, RCCD1, ESM1, KLHL3, MTSS1, RHCG, CCDC82, NLN, SPTLC1, TOMM20, ATP2B2, DCAF13, PGD, NAA35, ATRAID, NCDN, FASTKD4, RASGRP1, DDX20, DENND1A, TMEM184B, GNPTG, MEX3C, TMEM130, EDRF1, DDX50, SPAG9, AQP12A, PAX1, BOK, FRG1, SCN1B, POLG, BHLHE40, BMP7, ARAP2, UQCC5, ZFHX2, KCNQ1, IARS1, WEE2, IL12RB1, ADCY5, FKBP4, TMEM141, CCDC15, FBH1, MAD1L1, SAPCD2, CCSER2, FOXK1, IER5L, ABCG1, EI24, DMXL2, RAB42, CAPN15, B4GALNT3, MAGEF1, NTSR1, SLC75A1, FUT7, HDAC4, ETV5, ATXN10, HSP90AA1, KCNAB1, GPR20, ANKH, ERCC3, MLXIP, ASCL5, PPP3CC, HTRA1, PKIG, ARID1B, GRIN2C, FXYD6, C1QTNF5, WDR45B, B3GAT1, SAG, RBFOX3, ILF3, RRP1B, DNPEP, AGO3, ZNF79, ZHX2, RPL13, NDUFA11, FAM194C, POLD2, LBX1, PID1, ISYNA1, ZEB2, WWC1, FOSL2, HTT, SOX11, RBM38, EPHB2, LINGO3, MYOD1, HGFAC, FHIP2B, FBXO32, RHOJ, ZBTB46, KDM4B, C8orf58, CDKN1C, CDH8, CPVL, DMRT1, ACOT7, ZC3H18, TIAM1, ARFGAP2, SLC66A3, NDUFA10, CAPN11, CHADL, UNC45A, NAV1, SIM2, ICOSLG, CPSF4L, CFAP251, PELI1, RAB11FIP3, LYRM4, CSF3R, RGS17, ALDH1A3, UBASH3B, FZD10, ZNF507, ANK3, IRF8, VDAC3, CMTM3, HPN, TLN2, CDIP1, PRR5L, KCNS2, PDE1B, CACUL1, UBAC1, CTSE, PPP3CB, WASF1, SGTA, GADD45G, TENM2, ATP1A1, PWP2, SLC24A5, DPYS, IRX5, MNT, NEURL1B, EGR1, METRN, C10orf105, FTCD, OTOG, IFNK, OR4B1, AKT3, EPAS1, TRIM9, HIVEP2, EDC4, BRPF1, PDE6B, DNAJB6, DOCK11, EMP1, DUSP8, OCRL, CCDC3, IBSP, GMPPA, RBX1, ALX3, MOAP1, TMEM38B, MTX2, TBC1D5, TSN, RBMX2, DHRS7C, FBXL22, CCDC78, ST6GALNAC3, F7, NFASC, CTCFL, THAP1, SLC7A14, CAPS, CLCN2, SMIM5, NAPG, FBXO7, PARP1, OLIG1, AMFR, APAF1, SEMA6D, SSTR5, MINK1, HMGB4, TMEM81, FOXF1, PAFAH1B1, GRIK3, MYBBP1A, TBC1D22A, SLC6A1, MBIP, BCORL1, CASKIN2, EEPD1, LYZL4, KRTCAP3, MEX3B, ZNF618, BLOC1S2, USF2, CAMKMT, GDI2, MYCN, LGI2, PCSK6, XCL2, CUL1, ID2, IGFBP1, PMFBP1, MAPRE3, LEFTY2, GNAI1, KCNG2, AMHR2, DCDC2C, HSPA9, EGFLAM, BSN, CPO, SOBP, ABLIM3, SULT4A1, TAF4, CSRNP3, NOVA1, MBP, TMEM214, ABCA12, COG2, GLRA1, TEKT3, PI4KB, GADD45B, BIN3, TBC1D12, PKP4, TAFA5, GRIN2A, SOX2, EXOC2, MYO9A, EPC2, PRCC, PHF11, ADCY2, MSR1, SMARCA4, TNR, SNX18, GPR37, NCR2, ADARB2, GDF1, SLC51B, MMD2, UNKL, EML1, TBCA, MATN2, DHX32, INSIG1, RPL32, MSANTD2, XRCC5, DCDC2B, TEX22, ATP8A1, RHOU, STK17A, PSKH1, GET4, PDE9A, ADCK1, CACNG5, PTK2, CACNB4, SH3PXD2B, CUX1, NMT2, ATF7IP, MED27, PLCXD2, GPR146, TSC1, LMNB2, RLBP1, APPL2, HKDC1, PALM2AKAP2, TRIM42, TFG, FXYD2, SPG7, VPS37B, POMC, LRIT1, HSP90AB1, GPR61, DNAH5, PPP2R2B, EXD2, N4BP1, POU3F2, CTNNA1, TAF12, CYTH4, SRM, USP20, LRCH4, TMEM163, NSD2, SALL1, NAA25, SLC39A3, NLRC5, MLKL, CEL, SPAG8, ELP4, KIF1B, TRIM47, DDX51, CSNK2A3, BCL2, KLHDC8B, VPS8, PITRM1, SP2, OBSCN, AGPAT4, ASXL1, ZNF236, FNDC1, PLA2G2C, TMEM41A, TOB1, ZBTB20, ATP11B, NRSN1, CLASP1, CFAP77, SEC14L5, CAMSAP1, TAF11, SNX29, TSNARE1, RAPGEF3, AASS, SPATA2, TMEM250, NRP2, ST3GAL5, BARD1, AXIN1, NDUFB9, SERINC5, ADGRG5, DSCAM, STK33, SFXN3, RFC5, DCAF15, STIMATE, JAKMIP3, KLHDC7A, BACE1, NSUN7, BRF1, PES1, STK32C, RXRA, TBC1D7, NEDD4L, CAND2, RASGEF1C, GLYR1, HECTD4, HMBOX1, TAF3, CEBPD, AKNA, MMP17, RSU1, PCSK2, ICMT, CDK10, CDCA7L, PPM1B, NDST4, SLC2A6, TPGS2, PTP4A3, IL15RA, SFRP1, ZBTB43, MYT1, P2RX2, DAB2IP, JAG1, KIF26A, MLIP, LPIN3, LZIC, GRIK4, UGT8, LIN9, BOLA3, OSBP2, TLE4, MRPS28, KCNJ3, RAB2A, ARHGEF11, B3GNT2, SLITRK2, ANKRD34B, MUC16, C1orf198, RPS3A, KCNC4, KCTD17, MON1A, PMCH, SEC23A, FAM171A1, EBI3, TUBB2B, NUP205, PRR15, RASAL1, CREB5, MCTP2, TRIP6, RNASE1, STK32A, TFAP2E, MST1R, XRCC4, ARHGAP20, PRKCE, RNF130, WHRN, LZTS2, CTR9, DOCK9, ELAVL4, SLC16A8, DNAH9, WDSUB1, IKBIP, GPAT4, NIPAL2, ZNF277, FEZ1, TFAP2C, LIMCH1, SNX1, SORL1, SESN1, ARHGAP21, DSCAML1, ZCCHC4, FURIN, DIS3L2, OR1M1, CACNA2D3, BACE2, AP3B1, PMP22, ATP5PF, IRAG1, SHISA3, UTP14A, KIF13B, SIAE, HYI, TNNT1, TSC22D1, SIRPA, CRISPLD2, SLC6A7, ZNF280D, PAM16, BAAT, SNRNP35, INF2, MEP1B, TSHZ2, MAP7, GNAO1, HEY2, YKT6, COL23A1, TPRG1, FUT9, TTLL11, BBX, CHRM2, PLPPR1, PHC3, SPNS2, SDCBP2, MAP1LC3C, SLC9A8, OLIG2, PIGG, RNF141, ADAM17, MKLN1, MIS12, DYNLRB2, OLFM1, KCNAB2, TOPAZ1, RNF212, LGALSL, CASP10, ZRANB1, FAM43B, ALDH8A1, SHC4, CADPS, COL5A1, SOX1, PER3, RNASET2, COL8A2, PCNA, ARFGEF3, LPAR3, VSTM2B, CYRIA, GMDS, GALNT18, CLMP, LPIN1, PDZD7, MTMR2, TSLIG3B, PPFIA4, NKX6-3, KCNA1, PYGL, MTMR1, PGAP1, SUDS3, BRD3, ZC3H12A, ENPP6, STK11, SLC45A4, ZNF280C, ELOVL1, EBF3, AMMECR1, ATP2C2, WASHC4, ELOVL5, CALB1, MGAT3, ESPL1, TASOR2, AIPL1, RYBP, CA8, LRIG1, FXYD4, DDX42, CNGB1, STX6, RGS3, OTULIN, PCP4, SETD5, SFXN5, MOB3B, GJA10, ISG20, SPOCK1, CDH4, PLEKHG3, BCAS1, PTN, OR10G7, CPA1, ELAVL2, MAP3K20, WARS1, CENPT, STXBP1, SHB, CBARP, EIF3I, ANKK1, MYO1E, MRPL14, GPR25, ELFN2, EBF2, TOX3, COX7A2L, ELFN1, DEPTOR, CDC40, CAMKK2, PSMB2, FRA10AC1, TMEM177, GPR31, CLEC14A, DAAM2, CRNKL1, NCOR2, SOX6, SNTB2, CYP7B1, FGFRL1, KIAA0513, STX8, JAM3, PROK2, CRB2, ZFHX3, LSG1, RAB11FIP2, LCNL1, SLC15A4, ADPRS, ARRDC5, STK3, GPR21, KBTBD8, UBN1, EIF4EBP1, RNF152, PHACTR1, REEP2, TNNI3, LY86, GCK, ZBTB44, VSNL1, NAT14, TMPRSS9, DNAH10, FA2H, B4GALNT2, IGF2, ISG20L2, PKD2L1, TDRP, ELMO1, STEAP3, RALGDS, PHF21B, DUSP7, TMEM63B, PRUNE2, ARHGEF10L, APIP, IRS2, SOCS3, MRTFB, MTMR6, RNF144A, AIG1, AGPAT3, B3GNT7, USP29, KCNK5, CCDC85C, GPR151, CACFD1, UCKL1, CDC42EP4, MRPL33, PDLIM3, TMEM161B, CDC42SE2, SPRING1, BCLAF1, CHRM3, CYP26B1, RPTOR, GPC1, MUL1, CNKSR3, ANGPTL2, ACTL8, GALNT13, SNF8, MYH7B, IQCC, KCNQ2, AGK, OPCML, DOCK1, TCF4, ATP2B4, KIF5C, ADGRB2, RASGEF1A, C14orf132, NUDT16L1, ZIC3, ZIM2, MVB12B, MEPE, GABBR2, LDB2, CHRNA6, UPP1, RPS6KA5, ARHGEF10, ZNF521, SURF4, MCF2L, SRSF1, CLEC2L, MAPKAP1, CARMIL2, KANK1, RHOB, SPATA19, KDM4C, GJD4, ABCB9, SH3BP4, DNAL4, NELFA, COPS2, JRKL, NPRL3, FGF9, PRDM16, SBF1, PMP2, FAM193A, ESYT3, NKX1-1, AGTRAP, SGK3, TLE3, RIPOR1, ADA, TRMT9B, CEP68, TMPRSS7, SH3D19, ABR, MMEL1, RNF214, SLC2A4RG, BAALC, WDR90, MFAP1, TXNL1, GAREM1, CTNNBIP1, SLIT1, ECI2, LRRC47, KCNC1, UNC13D, CXCR6, FNDC3B, COQ8A, CYP19A1, TBC1D16, LYSMD4, NTNG2, TPT1, CACNA1B, TULP4, RALY, TRPM6, PDGFA, B3GALT1, HMCN2, ADRA1A, HNRNPF, TMEM179, PPP2R2A, PCDH9, EEIG1, RELL1, RNF220, OPRL1, BCAN, COBL, TMEM151B, SLC38A12, STOX2, SPIN1, ZNF750, TMEM64, SLC6A6, DUSP18, OPRM1, DPCD, ZNF22, RAP2A, CHRDL1, HPF1, RPL22, SNX22, CD74, ZMYND8, CNNM2, CCAR2, PITPNB, NAIF1, ENPP7, TUBB3, MEF2D, CTRL, NME3, CEP63, GARNL3, RAB35, MYBL1, IFNAR2, ETV7, SEMA3G, MAP6D1, KCNJ4, GASK1A, NGEF, RAB11A, LEP, ARHGEF16, CLCN3, BCL2L14, XPNPEP1, BACH2, BAIAP2, DCSTAMP, PGBD5, SEC13, DTX1, PAIP2, INHBB, AJAP1, EPCIP, BTBD9, NOLC1, SH2D1B, PTPN4, STK25, PIGC, MRPL43, ADRB3, FAM234A, SPTBN1, DDOST, SBNO1, CCDC47, EGLN3, CHN2, OST4, SORBS3, PALLD, GOLGA7B, GSE1, DAPL1, SLC25A3, NPDC1, ARHGAP8, SLC48A1, LIPC, KSR2, PTPRZ1, ARHGEF18, RCAN2, STRIP1, CHST3, NPBWR2, ENDOU, CAPG, SP1, SIRT6, DYNLL2, URB1, PAPPA2, IL31, TNN, DGUOK, CCDC106, ZBED5, ELL, SLC1A3, ABTB2, NAALADL2, RHOBTB2, PIMREG, SLC3A1, CGNL1, GCC1, FGF20, EMID1, GLDC, PRM2, HIPK2, SNX19, FUT5, NRXN3, CA3, LYZL1, FXR1, ANAPC7, ANKRD10, ERI3, NPB, C9orf72, IFT43, RBPJ, CCDC182, SERAC1, PEAR1, SLC41A1, CDS2, ALS2CL, ENOSF1, KMT5A, CHST1, ALPP, PBOV1, GPR153, SORBS2, SPATC1L, RALGAPA2, BRD1, WDR44, GLRX5, APEH, GPT2, FAM221B, ZNF532, UBE2Z, KIF19, GAPVD1, AP5Z1, NMNAT1, EN2, CALM2, SLC60A1, STRBP, EML6, ADAMTS8, ALPK2, NR3C2, PRTFDC1, HSDL1, MPDZ, DENND3, AGBL5, LDLRAD4, NKX6-2, IER5, EMX1, CCNA1, VSIG2, CACTIN, ANO4, CD3D, RIMS2, TMEM74, PIP4K2A, PICK1, VMO1, SLC12A3, MBNL2, RETREG1, SUGP2, COTL1, DGKD, QTGAL, CDA, TSHZ1, C3orf62, CAPN9, TCOF1, SH2D2A, PTPN3, MYOM2, RBM6, ERCC5, NFIC, ACTRT2, KREMEN1, TMPRSS13, KIRREL3, FRMPD1, PTPRE, ADHFE1, LHX2, DNA2, POP4, DNAAF1, ATAD2B, GALNT3, PLET1, LDLR, UBE2QL1, PSMD12, NXPH1, NTN1, SEMA5B, POLM, DFFB, CD58, RBM19, CABLES1, WDR54, UMODL1, MYDGF, NECTIN1, ZNF276, NTMT1, EPCAM, VIPR2, NAT10, NUP93, SHISA9, ARHGAP10, CHD5, PPP1R3G, USP2, TMEM234, TYMS, IQSEC1, RUFY1, SLC4A11, PTBP2, PEBP4, SIK1, IRF2BPL, KCNK17, PARVG, CEBPB, RAPGEF1, SLC25A25, ARHGAP26, AFTPH, SAFB, CETP, TRIB2, CNN3, BTBD6, IGF1, OPA1, COL4A1, RCOR1, ROCK2, HRH4, SEMA6A, GRIN2B, IGSF21, NTRK1, NAXD, MUC8, PRCD, WNK2, POLN, CELF5, FGF1, EFCAB6, LYRM7, FAM50B, TRIB1, C10orf90, CEP192, NPTX1, DPYD, NME1, HERPUD1, U2AF2, EXOG, SLC4A10, RGCC, SLC44A3, CRYGD, TNP1, UHRF1, DICER1, MUSTN1, CD82, COMMD7, ERP29, SEPSECS, STOX1, XRN2, TIMP2, ITPR1, EFNB2, YWHAQ, AURKB, POP7, LIFR, DDX1, INA, IL17C, RALGAPB, STK35, STK39, NSG2, RAB12, SAP30BP, POLR3D, KCNB1, EIF5, SYT13, SMAD7, MTM1, LSM6, VTI1B, ZFP36L1, CLRN3, TRPC4AP, QTMAN, CDYL2, ARL4C, ICOS, TTLL12, SPOCD1, GPHN, MORC2, FSCN3, PIWIL1, TRIM66, ATG16L1, DNAJC5, ZBTB21, SNORC, WNK1, NAT2, NEK6, ARF5, TMTC2, TFEB, FARP2, MST1, LEPROT, NACAD, NME1-NME2, DCT, FAM131A, SLC2A8, SPA17, OGFR, PLEK, SGK1, RORB, GBX2, ARFIP1, TXNDC2, BNIP3, MEAK7, RBMX, NUDT14, MPST, TIE1, QKI, YIPF2, MTHFSD, VCAN, ASB7, PDLIM2, AP1B1, BRPF3, NAV2, DPYSL3, CAMTA1, PARVB, SFMBT2, TRIO, HTR3B, RRM2, NUDT12, SMOC1, ANLN, ELAVL3, KHDRBS3, RITA1, PTPRS, RIMS1, ADAMTS2, MRPL23, DYNC2I1, ANO7, STAB1, LONP2, USP36, GNE, PPP1R35, MSH2, CHTF8, AMD1, CAMK2A, CDHR1, PIWIL2, TIMP3, TFCP2L1, NCAPD3, GCM1, TMCC3, PHYKPL, NUBPL, LMF1, EPHB3, PPP1R36, SOCS1, TMEM17, FRMD5, MTCL1, PPP1R13B, ANKS1A, MICAL2, KDM2B, DNAI2, EGR3, MAGI1, DIP2C, CCDC92, EPHX3, SMOC2, LYPD6B, IMMP2L, MFSD6L, HERC1, UST, ITPR3, DCTN1, TRNAU1AP, FBLN2, SFI1, KLHL8, UGGT1, DDX54, FOS, CDYL, OR13J1, RPS14, UAP1L1, DYNLT1, LYVE1, GID8, DNMT3A, MYOZ1, MCOLN2, RCBTB1, KAZN, UPF1, SEMA4G, MEF2C, PTRH1, PPARA, ARHGAP5, CAMK1G, PDXK, PXDC1, GGACT, CEP164, TMPRSS4, RAB1A, PNPO, BEGAIN, DNAAF3, MAU2, MAPRE2, PLXNA2, TBCEL, JKAMP, TNFAIP3, BCKDHB, TVP23C, KLF9, PLEKHA1, MIMS1, MIEF1, CDC5L, GRM7, EDN2, PHTF2, ARC, TBC1D9B, SLC10A7, SPAG6, C1orf174, HOMER3, IRX4, ZNF687, CSNK1E, FASTKD3, SMYD3, HES1, CHST8, DPYSL4, TTF1, RABL6, MAP3K4, SLC2A9, PRLHR, NGF, MSI2, TIMM29, MTSS2, PLCG1, DIP2A, RAB9B, WAC, RAPGEF2, CHIT1, TMTC4, STPG4, ZNF628, DBH, ECHDC3, PHACTR4, SHH, SEC14L1, BRSK2, ARNT2, PAFAH2, WNT7B, ABHD5, PNMA2, AFG3L2, BLZF1, ZIC1, RAD18, ADAM10, NAP1L4, IL9, PDIA5, SND1, MATR3, SERGEF, TMEM94, SLC6A9, ANK2, PAXX, IGSF11, CASP8, C14orf180, TRAK1, LLGL2, EDN3, ADGRB3, JOSD1, TAB2, MR1, DLK1, MPC1, METTL25B, RASL12, TMEM218, TNP2, SSX2IP, SECISBP2, DCP1B, SPATA33, APLN, TMEM51, TMEM53, PHACTR3, MTMR4, CPPED1, LIPH, RABIF, ZNF397, PPP6R2, GPATCH2L, CEMIP, STKLD1, MLLT1, ORC5, DMP1, PRDM1, USP7, SORT1, IFI27L2, DEPP1, CARS1, RIMBP2, CYP46A1, FAM120A, VPS4A, PBX3, UQCC2, MAPK9, SPR, POPDC3, SPEG, ATE1, CTIF, TTI1, NRGN, NACC2, FBXO31, CTNND2, ADAMTS13, HEY1, POU5F2, BTRC, SSNA1, GSG1L2, BAIAP2L1, KATNB1, AMN, MAFF, PDYN, ABCA2, CD36, OTOR, TRIM11, CHMP1A, KCNA6, IRF2, TECPR2, INO80D, SLC29A1, BICC1, TSPAN2, LMX1B, SLC10A2, FAH, QTRT1, SMIM19, METTL16, PITPNC1, USP6NL, KIFC3, CMIP, GLRX3, ATG13, NFIA, CHST15, SLC5A8, SMYD2, NCOA7, NPHP4, PARP12, SFT2D1, PRR13, CLIC3, PEX11G, KRTAP19-8, C2CD2, CHD3, ECPAS, CALM1, NEU2, SMC6, STMN4, VASH1, DLC1, CTDP1, MMAB, CDH5, CORO7-PAM16, MAP3K7, PPRC1, SPSB1, PIK3R2, ST3GAL1, ADGRG1, RAPGEF5, CAMK1D, MTHFR, SAMD5, GTF2F2, PDZRN4, WIPI1, OTP, SLC35E4, GRB10, PLLP, YPEL2, AGAP1, MEGF11, BCCIP, IDI1, BIRC5, PPP2R5E, NTM, ATXN7L2, MAP3K1, CYBC1, PHLPP1, SDHB, SNPH, BICDL1, PXDN, ARHGAP39, OLIG3, ADD1, TRAF3, CCDC183, GALNT10, EP400, ZNF217, LPP, EMILIN1, SNRPA1, CIMIP5, IL5RA, PTPN1, CLMN, RGR, NGDN, HOMER1, MAP1LC3B2, REEP4, CTBP2, TMEM198, RTN1, RAB31, ZNF827, CEP104, S100B, FAM163B, TSPO, PAXIP1, SCN4B, BAMBI, SIAH1, SORCS3, ASPH, IFT172, PAX6, RGS6, SRGAP1, SLC25A48, ATRN, SLC26A9, B3GNT4, SLC22A15, AHCYL1, PRDM15, GATD3, EHHADH, WDR1, ITGB4, CPNE2, MBTPS1, ADAD2, RCAN1, TPRN, ST6GALNAC2, HAMP, USP40, SLC17A9, DIRAS3, GLI2, KIF25, USP34, TBR1, PISD, LHFPL3, PPP1R12C, IGSF9B, CDH11, TMEM8B, PLP1, ABI3BP, C1orf167, TNIP2, GRAMD1B, NME9, PRDM2, CDC42BPB, ANKRD1, CFAP410, ARID1A, CARS2, C1QL3, API5, LRRTM2, CEP83, AFF1, ANGPT1, TSPAN18, PLD5, THBS4, SDCCAG8, CYS1, PADI2, CYB561D1, MAP1B, GLDN, LRTM2, BCL7A, PREP, KCNQ5, GOLM2, TRIM2, KLF3, XPR1, VWA8, KCNN2, APBA1, TSEN54, GHRL, PIGV, REXO4, FANCI, TMEM40, SACS, BIN1, TRIQK, HLCS, MAB21L1, ZNF251, ADRA2A, SGIP1, NME2, FOXK2, GLB1L2, CBFA2T2, SNX9, LMNB1, ZMAT4, ASTN1, SAFB2, ZNF664, RAB40B, EWSR1, ECE1, PACS2, FAM53A, SLITRK4, ST3GAL4, MFAP3, ACVR2B, PARD3B, PPP1R26, CRYAA, NCMAP, SS18, COL14A1, KLF7, NSUN2, ANKRD24, CCNY, TPM1, GAP43, WWP1, ALDH1B1, SERP2, PRKN, SLC8A3, DDIT4, HINT2, ATP2A2, TMEM229A, ACSBG2, KCNK12, NSMCE2, NKD1, SIX3, GOT1L1, FRMD4A, SCARB1, PIGH, CDNF, CBX4, DBI, SSC5D, FBXL7, RNF34, LYSET, CYB561, MFF, RASL10A, CLDN11, ENTPD2, EPN1, KIT, LGI3, FOXB1, CARTPT, ZDHHC2, CHLSN, HDDC3, RFXAP, SRP9, FNBP1, AAAS, TRPV4, TMEM212, TARBP1, ENPP5, HK1, TRIM36, BCL11B, POP1, PCGF5, NCAM1, EPC1, VPS33B, MDFI, SYCP2, KCNAB3, PPP1R1A, GOLM1, CNOT4, RANBP3, KCNA5, CRIPTO, NLRP9, RPL29, KIF1A, AACS, WNT7A, MTX3, BABAM2, MIPEP, TXN, WDR4, FANCA, CMYA5, FARS2, SCN3B, FBXO24, DMRTA2

Column: 13059_2020_1960_MOESM6_ESM.xlsx-MatchedvsControl_Replication-Additional_file_6_Genes_with_epigenetic_alterations_at_regulatory_elements_involved_in_hemispheric_asymmetry
Caption: we used an in silico cis-regulatory element prediction tool [49]. In total, we found 30**6**  Genes with epigenetic alterations at regulatory elements involved in hemispheric asymmetry
Genes (893): LGI3, COQ8A, PEDS1-UBE2V1, UST, PEPD, DYRK1A, CDC25B, IL34, CYB561D1, GRIK4, ATP9B, THBS2, KIF26A, THAP1, RPS6KA2, CSGALNACT1, ARHGEF7, SOX10, FAM186B, EGR3, BDKRB2, TMEM141, PCDHGC5, KCNK16, PDLIM2, EMID1, SNX19, FAM110B, PROKR2, ACO2, ERC1, BZW2, KLF14, TRIM9, WWC1, GRIN2A, MYO10, LDB2, SERTAD2, TBX18, CTIF, CDYL2, RASL11A, ERBB4, BCCIP, KIF21B, ADISSP, TMEM184B, KCTD4, CD4, FAM171B, NOC4L, CCDC182, SEMA4D, CHD4, SLC30A5, DYNC1H1, C8orf58, ZSCAN30, SSTR5, MVK, PRRT4, RCVRN, SCARB1, PTPRS, PEX5L, RALGPS1, LGI2, UCK1, SPATA19, NUP210, TAFA5, TSNARE1, CRAT, PCNX2, FNBP1, SSBP3, SPATC1L, MTX2, NDUFB9, USP13, TMEM218, SYNGR1, MOB2, GLRX5, SDCCAG8, TRIM45, OAZ2, TMEM177, PLEKHA6, SLC25A48, MBD2, TMCO5A, BANP, POLR3H, NT5DC2, OLFM4, SPRED1, KCNQ3, MCF2L, GPR107, DIAPH1, EZR, R3HDM1, HDAC11, DENND2A, RAB3GAP1, GLB1L2, ASIC5, ZMAT5, ZBTB46, POPDC3, PCCA, MPZL1, CDC42BPA, PPID, BCL2, PEBP4, ZNF467, RGS9, GABRP, LAMB3, TMEM179, DLGAP2, PPARGC1A, IRF4, TACC1, DNAJC5B, NSD2, ELMO1, LPAR5, PICK1, NECTIN1, EEPD1, TRIP4, ZSWIM2, FTCD, KCNJ6, SHB, BICDL1, CNTN2, ARPIN-AP3S2, GRIN2B, THY1, CSMD2, CHRNB3, B3GAT1, GPHN, MPPED1, SLC29A3, TAF4, GUCY1B1, SLC48A1, UBXN2B, ARHGAP28, C1QTNF1, DNAI2, EMP1, SLC2A4RG, PCDH8, CARS2, IRS2, ZNF609, ARHGAP39, CRB2, CCNH, ACKR3, IPO13, LHX8, KCNAB2, AGPAT4, PRMT7, KIRREL3, DNM3, CAMK1D, MEIOB, HAPLN1, DYNC1LI2, EML1, CHRDL1, KCNK9, SLC19A1, RNF4, CYP26B1, CYTH4, HORMAD2, SEC13, FBXW7, GPER1, SORBS2, MAPRE2, BMP1, TSR1, RAPGEF3, PDZRN3, RHOU, KBTBD8, ABHD6, HECTD4, LBR, POLN, ARHGAP1, FIBCD1, NPHP4, PNPLA1, SRSF1, ZIM2, LPIN2, DYNLRB2, LDLRAD4, GSE1, MTX3, MAPK13, GTF2F2, KLC1, DLGAP1, CAMK2B, SV2B, CDH23, OPCML, MSI2, DLL1, CELF2, ABL1, KREMEN1, PER3, UBASH3B, KCNIP1, CEP162, B4GALNT2, SLIT1, MAST4, SGSM2, DPH2, MAFF, CNTNAP4, CEP164, CACNG5, TACC2, CHLSN, RAB31, BAAT, DYNLL2, PBX3, KRTAP5-1, ENGASE, ADGRL1, SLC30A9, DCSTAMP, MARK3, PRLHR, NCAM1, TRPS1, EDIL3, CMTM4, GALNT2, ZNF462, MTSS2, FGF1, TENT4A, CEBPG, NCKIPSD, COL9A3, MR1, ZFAND3, PPP1R26, AQP12A, GHRL, SLC35F3, RPAP3, CES5A, ELFN1, MYCN, ASB6, PHYHIP, GAK, QTGAL, FANK1, TSPAN13, LHX5, FAM50A, ZFHX3, MYO16, SOX2, PDE7A, GGACT, TMEM200C, SUCLG2, ADCY1, MTMR3, CSNK1E, HTD2, RLBP1, TRAFD1, RHBG, RPL22, SLC75A1, ZNF22, RNF207, CTDP1, AXIN2, MYOM1, ENDOU, JAM3, MYO18B, TAB1, DEPP1, UCHL1, NAXE, FAM53B, DTNBP1, MPC1, TF, NAV2, CLDN20, JAKMIP2, TMEM212, KIAA0513, IL31, COMMD7, TDRP, P2RX2, LRTM2, LIN52, PHACTR3, ZRANB3, RAB11A, BOLA3, GTF3A, SOX8, CACNB2, URB1, CPEB2, PTPRD, KIF1A, ASPNAT, GPR161, IKZF2, STX8, TWIST2, ZNF251, SFTPC, ZNF236, RAPGEF1, SECISBP2, DUSP8, CER1, KCNK1, NTMT1, RPL3, ADARB2, SLC35D4, CEP112, DNAJC27, ADCK1, CKB, ZMYND11, SYCE1, MRRF, PTF1A, ZNF572, DMTN, POLG, KNDC1, STXBP1, TMEM132C, DENND1B, PPP6R1, RPL38, TOB2, PAFAH1B1, PLD1, TOB1, UQCC5, MLKL, ZNF521, PROX1, IP6K2, SLC9A9, IMPDH1, GRB10, PBOV1, CCAR2, EFCAB6, POMC, JAG2, NPM2, IFNGR1, PTPN3, DENND1A, UBE2V1, SYTL3, PTP4A3, SAFB2, LHX6, VTCN1, ZEB2, WDSUB1, TAPT1, RAB35, MKKS, MEF2C, RNF220, ATG13, MGAT5B, CHRAC1, PHF7, IQSEC3, DLK1, CCDC85C, PIGC, CELF4, ZNF710, ARAP3, CTNND2, BEGAIN, FGF17, BTBD9, TPT1, GOLT1A, VAV2, HAPLN2, SAFB, DKK3, GPR25, MEGF11, MYO5C, KLHL42, ZMYND8, POLR3D, USP7, MEGF6, OLIG3, SQLE, CABLES1, SLC6A12, PIWIL2, SEC14L5, TMEM161B, UGGT1, RBM19, AMMECR1, WDR43, PPP3CC, SCHIP1, IFT81, CFAP46, UQCR10, DHX15, OLFM1, HPCAL1, IDH2, GNRH1, CAMTA1, GBX2, EP400, CAMK1G, ASXL3, CHRNA6, SERGEF, CDH4, IER5L, CPLX1, POFUT2, UTF1, NNMT, KCNA1, AIPL1, TEX29, PLCG2, TGIF1, RBFOX3, POU2F3, TRIM29, PPFIBP2, GAS7, C10orf105, NDRG1, GNAO1, PAPPA2, DPYSL3, SMPD3, EPB41L3, PHF21B, PREP, OPRD1, CHD5, HECTD2, NOL4, L3MBTL4, GUCY1A1, NCAM2, MTM1, WSCD1, GPR26, PKNOX2, DRD5, LRTM1, SMLR1, TAFA1, SDK2, MRM2, SEC14L1, LCOR, GPATCH4, SEPSECS, PLXNA3, CMIP, RALY, C14orf180, AKT3, HSBP1, HDLBP, HMBOX1, HIPK2, AJAP1, CLEC2L, ADAM12, GPC1, ICOSLG, TMEM154, NCOR2, DCAF6, MMP21, BRINP2, ANLN, NSMCE2, ARL4C, RIMS2, AP5S1, LEFTY2, CACNA1C, NDUFA10, NDEL1, MYH10, TET3, COA6, ARHGAP8, QKI, SPAG9, BRF1, AP3S2, SNAP25, MYOM2, NFATC1, GATD3, QDPR, CNTN3, RAB27B, C14orf132, MAMLD1, ASF1B, C1QTNF7, FAM3A, LTF, IQGAP3, EIPR1, FASTKD5, MYT1, APBB1IP, ERMARD, HOMER1, CSNK2A3, COA8, CCNK, MXD4, CIT, PHYHIPL, RAMP3, KCNA5, FGFR1, CRTAM, TPGS2, HNRNPA3, PTPA, DCLRE1A, PLET1, ANO7, NUDT14, PTRH1, HLF, GALNT18, BCAN, ADCY2, DCLK1, NSUN6, FKBP4, ZBTB34, CSRP1, MKRN1, ARHGAP26, HDAC7, PCDHGC3, MAB21L1, PIK3R1, PALM2AKAP2, GRK3, TULP4, RETREG1, MAF, MPL, USP29, UROS, KHK, SARDH, SLITRK3, COBL, MAPRE3, ZFYVE28, MAP9, CHRNA4, SH3PXD2A, NAT10, PYCR2, TIE1, CHN1, PYGL, PPP1R3C, TMEM181, MSRB2, MKLN1, FREM1, FBXL14, CSNK1G1, PHF5A, ATP2A2, SDSL, PHLPP1, PCARE, URB2, AMFR, KIF13B, USP20, NALF1, EYA2, BRPF3, METTL16, TLCD5, SMAD7, CFAP251, MNT, C6orf120, CPXM2, DDX39A, AOAH, F7, AVP, C1orf87, RAPGEF2, SLC15A4, EIF2S2, GADD45G, MICAL2, SNRK, IDI1, SEMA3G, ASTN1, SLC23A2, TMEM86B, SH3BP4, TSACC, PRKCA, CACNA2D4, LMX1B, CALM1, COPS8, CYP2J2, PAXIP1, SYNE3, ABHD2, PLPPR1, FNIP2, DCLK2, ADD1, ABTB2, FAM193A, CDS2, ZBTB16, B3GNT4, KCNQ2, DIP2C, ATXN7L2, BICC1, NFASC, NAGPA, GPR146, ASCL5, PTHLH, CACNA1E, DOCK5, VSX2, SULT4A1, BUB3, RRM2, CLMN, HS6ST1, ZNF397, PCDH1, MRAP, FGFR2, HHLA1, C3orf38, PGBD5, HDAC4, PCDHGB6, ANAPC7, TMEM214, AGO2, ZNF469, HS3ST6, TRAPPC12, RUFY3, RABL6, KBTBD11, OTOS, RTP3, TMEM51, CCN4, MLXIP, CACNA1S, GALNT9, DYSF, RPS6KA5, DUSP22, UBE3B, ADI1, SLC25A26, NAXD, E2F8, MAML3, NTN1, MOK, KDM4B, DDX51, FHIP2B, SORBS3, TBCEL, TOPBP1, RHCG, MEIS2, NAV1, ATP11A, LEFTY1, TCFL5, MVB12B, TATDN1, NANOS1, ACRBP, HMGB4, GRID1, CMTM3, MAPK14, ARHGEF10, ZNF536, WNT5A, MAD1L1, LHPP, WASHC5, SLC39A14, MRGPRE, DBX1, NAP1L4, ADRB1, TMEM53, LRIG1, PCNA, EFNB2, CACUL1, SERAC1, PTPN4, TEX22, EVL, DNAJC19, KCNC1, PHPT1, NRXN3, VAMP3, CHRNA1, RASSF2, ETV7, ZBTB14, MTNAP1, KIF6, SORT1, PLCL1, RPLP1, RAB11FIP2, MCRS1, KAZN, MMD, TRPC4AP, RHOBTB2, COL18A1, ZMAT4, NUDT1, PDSS1, EPB41, MTSS1, DAP, ELFN2, MYH7B, GRSF1, MAPK9, NTM, FBXO31, ZIC4, ARHGEF16, SYNE1, MBP, NCR2, SLC1A4, ENAH, CCDC3, CMYA5, AGAP1, CCDC183, MIMS1, SYNJ2, NPBWR2, NELFA, KCNJ4, PLEKHA1, TLE3, EPB41L2, SALL1, ING4, SLC2A9, NOCT, ZNF750, CD180, DHX32, CARS1, MAP3K4, NCKAP5, TXNDC2, EGLN3, ADAMTS16, PRKAB1, SOCS6, ASXL1, DSCAML1, TXNL1, POMGNT2, EMILIN1, SGCG, FA2H, PACS2, ST3GAL4, CACNA1B, MGST2, REEP4, QTMAN, LIMCH1, SPOCK2, FOXP4, TMEM132B, ALDH1B1, TCF4, RASGEF1C, DPYS, PRDM16, PCLAF, FEZ1, VCF1, RNF144A, PCDHGA10, STAB1, COG4, TANC1, SRP9, JARID2, CXCL14, HSP90AA1, NEURL1, PCBP3, TMEM63A, PCDHGC4, SYCP2, KRABD3, IGSF9B, GNB5, CHST3, SHISA3, IGF2BP1, ZBTB20, SF3B3, NTPCR, YKT6, ARFGEF3, IQSEC1, CELSR2, CRB1, KLF12

Column: 13059_2020_1960_MOESM6_ESM.xlsx-UnmatchedvsControl_Replication-Additional_file_6_Genes_with_epigenetic_alterations_at_regulatory_elements_involved_in_hemispheric_asymmetry
Caption: we used an in silico cis-regulatory element prediction tool [49]. In total, we found 30**6**  Genes with epigenetic alterations at regulatory elements involved in hemispheric asymmetry
Genes (398): FAM124B, BAIAP2, ATP9B, PTPA, SERPINE2, CA2, THRAP3, PRRC2B, TTLL11, ZNF536, IL34, TNR, CRB2, ZNF507, MRPS33, ACR, ISOC2, CELF2, KIDINS220, ENOX1, NBL1, ANK3, RPS6KA2, ADAMTSL2, PPP1R26, SPO11, SFMBT2, UNC5C, PIGN, BSN, NRXN3, TMEM218, DGUOK, SNORC, CHRNA4, JAM3, SYCP2, CAPZB, DENND1B, FBXW7, YKT6, CEP164, SLC39A3, FKBP4, MYCN, PSMB1, RPA1, TTC8, SNRK, FGF14, IGSF9B, SHISA3, FTCD, LRTM2, SHISA2, SLC16A14, ABHD17C, MMRN2, MPC1, ELP6, EMP1, MAP7D1, SH3GLB2, TUBB2B, EPB41L3, RPL22, LCOR, MTUS2, PKNOX2, NFASC, DENND1A, PDE8B, PDXK, ITGBL1, RTN4, ANKK1, NKX6-2, TMEM192, SLC6A1, ACTL8, IGSF21, LPIN1, ATP8A2, XRN2, MMAB, SDSL, PLEK2, BMPR1B, LAMC3, PRKG2, GRID1, ATG16L1, CA3, IER5L, ARHGAP39, CHD5, MYBPH, COG4, SGTA, NUDCD3, RASGEF1B, CLEC2L, LRRC8C, DPH1, NUP188, RTN4RL1, TMPRSS7, ADARB2, EXOG, SP5, VSTM2A, CCDC190, TRAPPC10, ZIC1, NALCN, ARC, PHACTR3, TMEM161B, KCNK9, NOL11, NHSL1, RASGEF1A, SMYD2, KCNQ3, DSCAML1, MAML3, IFNGR1, TMTC4, AVP, FAM163B, SETD3, CCDC15, ELOVL7, PGGT1B, NTSR2, CNTN2, ADGRG1, RGS5, PRKN, TET3, NTM, CHCHD3, BMP7, PLXNA4, PLCXD2, TBC1D7, OTOS, RNASET2, PNPLA1, NCAM1, LARGE2, CPE, GRIA4, PLN, CCNK, CRAT, SPOCD1, FAM120B, TNNI3, SHANK3, C1orf162, SMARCC1, COP1, AGPAT3, APEH, SLC7A1, KCNH3, DCC, TRAFD1, EPS15L1, LMTK1, NTMT1, SDC3, GRB10, LHPP, IKBKB, CACNG4, SPOCK3, MUSTN1, OPCML, DNMT3A, NFATC1, NMNAT2, BOLA3, PAQR4, PHACTR1, WWP1, TMEM229B, SERPINE3, ADCK2, QKI, TAGLN3, MTSS2, QDPR, GPC1, EML6, BMPR1A, HHLA1, PDCD5, SOX2, PSMD12, OPN4, RORA, NDUFB2, LAMC2, ABCC12, DPY19L3, SLC37A2, ZMYND11, SF3B3, SLC66A1, LHX5, ARHGEF7, KCNAB2, NETO2, ZNF628, LMTK2, FAM53B, PKMYT1, GRIN2B, HTR6, BRPF3, HRH1, FRYL, CAMTA1, NAV2, RPS6KA5, YWHAH, ADGRB2, HNRNPF, NETO1, GGACT, CEP85L, PTP4A3, BHLHA15, ARHGEF10, TRPV4, AJAP1, SMARCA5, SETD4, COBL, TMTC2, CIMIP5, MEF2C, COL6A2, TXNDC2, RGS4, NKD1, DEPDC1B, SPATS2, DDX20, SPATA19, RNF207, SCN3A, NAXE, SP110, FOXG1, E2F6, OSBPL1A, TMEM41A, ARHGEF16, MAP3K13, CUL3, DNAAF3, CAMK2B, CHRAC1, INKA2, OLFM1, PROX1, ASB6, GREB1, PITPNC1, HS6ST1, POMT1, LDB2, TRIQK, ATP8A1, AIF1L, ADGRG5, STT3A, ADGRB1, UBE4B, LETM1, MYO3B, CCR6, CSPG5, CACNA1S, KLF2, FXYD4, INSM1, SLC22A23, C8orf82, SLC35H1, DAB2IP, RHBG, MVK, RPL32, NCAPD3, CCDC85C, CEP43, CPPED1, PRDM2, NGEF, TNFRSF11A, SOX1, KLHL2, CACNA1C, ECT2L, SALL1, STIMATE, MSMO1, INPP5A, ITIH3, SLC12A5, FGFR2, KIF1B, PHF21A, LRRC4, LRRC8B, HEBP2, MYOM2, PLET1, FASTKD5, UBE2S, OLIG3, MTHFD2, ADORA3, HECTD4, ZBTB14, MSANTD4, ARL6IP6, ZAR1, ITPK1, POMGNT2, FEZ1, TSNARE1, ID2, SLIT1, COL6A1, CDH22, RBM19, CBLN2, RNASEH2B, FMNL2, SHISA7, P2RX4, PRKCQ, DNAJC15, DEPDC5, FGFR3, CACNA2D4, UBE3B, CDC5L, KBTBD11, POMC, CALM1, DIP2C, RAB31, LAPTM5, IRX1, FOXN3, FEM1C, IDI1, MGST2, DBX1, LDB3, EGLN3, PTP4A2, ARNT2, RALGAPA2, CHGA, NPHP4, NOVA1, SND1, AGO2, ARHGEF10L, PRDM16, IQSEC1, CRB1, RRP1B, PLAT, TEX29, CCDC6, TRAPPC3, SLC38A11, CAMKK2, BRD7, EI24, KIF21B, TNN, CABYR, GATB, HIPK2, FREM3, CHI3L1, CYRIA, KCNQ2, CACNG1
